Gene lists read by software from the paper's tables and supplementary files (Rummagene). Names were converted to human gene symbols, whatever the organism studied; row order is not kept.

Genes (456): YWHAZ, MT1E, IGFBP6, ATXN7, KLHL21, SOD3, KDM6B, OPA3, WBP11, GABARAPL1, SLC39A14, ACTN1, THBS1, INHBA, IRF2BP2, ADISSP, FBLN1, H1-10, LY6E, FBLN2, NFIB, CCN2, HNRNPA0, SORBS1, ISYNA1, MCAM, LTBP1, PLPP3, DDX3Y, CAMK2G, PHLDA1, ATF4, FOSL2, XBP1, SFPQ, SELENOK, NIBAN1, CDC42SE1, FGFR1, PGM5, CASQ2, ISLR, ITPRIP, RBM7, SVIL, NFE2L2, ODC1, NID1, KLF9, RASD1, KLF11, MFAP4, PDK4, S100A4, PDGFRB, HRH2, PLSCR1, LRRC8A, AXL, GADD45A, RPS21, MYO1B, COL4A1, NDUFS2, EIF1AX, SFRP4, BHLHE40, HES4, DACT3, SDC4, NR4A3, SEPTIN4, LMNA, NAF1, GADD45G, CPE, RERGL, LMO4, MAPKAPK2, DYNLL2, WTIP, HSPB6, ELL2, CCDC3, RASL11A, CSNK1D, ZNF331, SDF4, CRYAB, SLC38A1, VAPA, ISG15, UPP1, GPRC5A, IFITM1, COX4I2, NFIL3, SQSTM1, CHSY1, DNTTIP2, PLAUR, NRGN, COXFA4L2, CEBPZ, TGIF1, ADGRF5, PLP2, SLC25A41, UBE2D1, TUBB4B, TUBA1C, GRPEL1, JOSD1, PPP1CB, AKAP1, ADAP2, HERPUD1, ZNF503, ARIH1, PTGIR, CRISPLD2, BTBD7, GADD45B, APOLD1, CSDC2, CAMK2N1, FHL1, SPHK1, WDR1, EIF4A3, NET1, MAT2A, IL32, PCOLCE, TNFRSF12A, AKAP11, ADAMTS4, RGS16, BCL6, CPEB4, SNAI2, UGCG, TWSG1, TCEAL9, GLUL, CSNK1A1, VPS37B, PPP1R12B, PGF, IRS2, UBE2S, HOPX, OSMR, ATF6, VASN, ARL5B, SAMD4A, S100A10, TPPP3, RYBP, VDAC1, AGO2, ESYT2, MSN, APOD, FOXC1, LMCD1, ANGPTL4, MORF4L2, BCAM, MSMB, PPP1R12A, NFKBIZ, ZFYVE21, SKIL, HIGD1B, EGR3, EFNA1, MYC, LDLR, CYCS, PGAP1, RBP1, MAP1LC3B, STRAP, LUM, KLF2, SBDS, VMP1, THBD, ZBTB16, ELOC, RAB21, CHD1, TXNIP, PNRC1, HSPA9, COQ10B, NNMT, KIAA0040, BCL7B, RAB5A, IL6, CSRNP1, CLIP1, UBR1, THY1, CCDC107, EIF3J, GLIPR1, APOE, CTSL, MXRA8, ARHGDIB, CFD, LMOD1, ST3GAL1, TMEM38B, SORBS2, KLF4, PDLIM3, CDKN1A, ETS2, ACTG2, TIPARP, ANAPC16, GJA4, LHFPL6, TGM2, EMP1, LDHA, KCNMB1, LPP, CREM, RARRES2, GUCY1A2, PLN, RAP1A, CRIP2, DDX21, SEPTIN11, MXI1, HOMER1, EIF4A1, ADRA2A, GLIS3, ZBTB38, SRRM2, TSC22D2, C11orf96, MT1X, EPSTI1, SELENOM, RANBP2, EIF4E, CCDC80, USP36, RCAN1, SLC2A3, EDIL3, FRMD3, ERRFI1, REL, MT1A, HNRNPAB, PTP4A1, KCNAB1, SLC25A44, NBEAL1, FAM107B, TM4SF1, MAFB, VCAN, MAFF, NHERF1, SPEG, IGFBP4, WSB1, PSMD12, CTSK, NDRG2, MCL1, MAP2K3, NR4A1, ITM2C, SLC25A33, MAPRE1, RAB20, PLEKHO1, CCDC71L, CRIM1, ID4, GEM, ADAMTS9, C12orf75, PAG1, ARPC1A, YBX3, CDV3, HEXIM1, IPO7, ACTA2, SBSPON, CRIP1, SNCG, BTG2, PPP1R15B, GLA, TSC22D1, FAM162B, MRPL33, NREP, UGDH, CD74, ZNF263, RGS5, MTHFD2, AKAP12, EPAS1, MSRB3, PCP4, SORT1, PIM1, GCLM, DEPP1, FOSL1, ADAMTS1, YWHAG, SAFB2, FLNA, SYAP1, DCN, JUND, CEBPB, TRIB1, CCNH, FXYD6, DMPK, SYNM, CYGB, FRZB, ANKRD37, ISG20L2, CSRP1, S100A13, LITAF, IER3, SLC25A4, TPM4, CCDC102B, DLC1, SFRP2, CLU, PNPLA8, NTRK3, TNFRSF1A, LGALS3BP, CCND1, H2AZ1, HSPB8, TSHZ2, C1QTNF1, NDRG1, FXYD1, TOP1, NTRK2, SERPINF1, NOP16, SLC3A2, CCNL1, OAT, CKB, UBE2D3, MKNK2, INSIG1, HNRNPU, PHLDA2, ITGA1, MYH11, PITPNB, ARC, TNFRSF10D, MAP3K7CL, TESC, NUP98, LRP1, GJC1, WFDC1, NUDT4, ARID5B, IDI1, SLC38A11, CAVIN3, ID2, DAB2, PTGDS, TMED5, MMP2, IL6R, ATG101, KCTD20, FIBIN, TOB2, HAPSTR1, PRXL2C, JMJD1C, FILIP1, C1S, CNN1, DNAJB9, FOXC2, FADS3, ZC3HAV1, ATP1B3, NOTCH3, RAMP1, MIDN, C1QL4, COL4A2, FAM177A1, ARID5A, BCAS2, CCL2, C1R, RCAN2, FBN1, AMD1, RNF152, PNP, PTP4A3, RASSF1, TNIP2, HIPK2, RSL24D1, EPHX1, SERTAD1, GPATCH4, PNO1, SPARC, ETF1, LBH, CHMP1B, NAMPT, ITGA8, TUBB2A, NR4A2, ARRDC3, DDX3X, TUBB6, COXFA4, NRIP2, LTBP4, LRRFIP1, NOLC1, GNG11, PLXDC1
Column: 41598_2023_42858_MOESM2_ESM.xlsx-S1-gene
Caption: each cluster (logFC >= 0.5, min.pct = 0.3 and diff.pct >= 0.2) (Supplementary Table **S1**)  Supplementary Table S1

Genes (452): RASSF1, TMED5, BTBD7, ETS2, CCDC107, TUBB4B, NRGN, NFIL3, EIF3J, FXYD1, SNAI2, ANGPTL4, SRRM2, COXFA4, NOLC1, NNMT, CAMK2G, FOSL2, NREP, SELENOM, IL6, CTSL, GEM, RNF152, CTSK, RYBP, SYNM, RASL11A, ELL2, FRMD3, NDUFS2, MAPKAPK2, PPP1CB, ATP1B3, LY6E, STRAP, MYH11, FAM107B, SPARC, TSC22D1, DDX21, TIPARP, IL32, H1-10, RASD1, PPP1R15B, SEPTIN4, CCND1, TGIF1, TNFRSF1A, UBE2D1, PPP1R12B, SFRP4, UBE2S, CRYAB, TNFRSF12A, SKIL, RGS5, TPPP3, CCN2, MAP1LC3B, NBEAL1, NUDT4, MAPRE1, NHERF1, LRRFIP1, SORBS2, NOP16, SORT1, VAPA, UGDH, VMP1, FGFR1, FBN1, TNIP2, TUBB6, THY1, GRPEL1, LMOD1, CAVIN3, PGM5, PLSCR1, ARHGDIB, GCLM, MTHFD2, TSHZ2, MAFF, WTIP, PGF, GJC1, PNO1, CHMP1B, PCOLCE, KLF9, GUCY1A2, LTBP4, HNRNPA0, NIBAN1, ARID5A, KLHL21, DLC1, MIDN, PTP4A1, H2AZ1, GLA, HSPB6, HERPUD1, PAG1, YWHAG, C1S, ARPC1A, NAMPT, MSN, MCAM, BCAM, GLIS3, NUP98, SLC25A4, RAB21, SLC2A3, SERTAD1, PLN, FRZB, PPP1R12A, ZNF331, HSPA9, MCL1, TRIB1, PRXL2C, KLF11, SPHK1, SLC39A14, EFNA1, COL4A1, C1R, ADAMTS1, GLUL, DDX3X, ADRA2A, NTRK3, TSC22D2, ACTG2, APOE, PNP, YBX3, COL4A2, NAF1, ATF4, CRISPLD2, GLIPR1, KLF4, PLP2, INSIG1, LHFPL6, TNFRSF10D, CSRNP1, CRIP2, ERRFI1, ELOC, FLNA, USP36, DACT3, C11orf96, CEBPZ, MT1X, CDV3, S100A4, CCL2, HIPK2, LMO4, DCN, LGALS3BP, AKAP12, WBP11, PSMD12, EIF4A1, CSDC2, TM4SF1, CDKN1A, SLC25A44, CD74, LRRC8A, ATF6, APOLD1, TESC, CPE, BCL6, TXNIP, FOXC2, CCDC80, ADAP2, FAM177A1, IGFBP6, PITPNB, CRIM1, CEBPB, SLC25A33, ITM2C, TPM4, TOP1, INHBA, ISLR, NET1, HNRNPAB, RAB20, ATXN7, RAP1A, DEPP1, PLAUR, FHL1, ID4, CFD, ADAMTS4, LDLR, ADAMTS9, PTGDS, MT1A, FOXC1, GADD45G, CKB, FOSL1, SAFB2, ID2, MRPL33, MAT2A, SDC4, SFRP2, ISG20L2, CPEB4, FXYD6, COX4I2, EMP1, HES4, LMCD1, NRIP2, EPHX1, HIGD1B, NR4A1, CAMK2N1, CRIP1, CCNH, NID1, FBLN1, PHLDA1, DDX3Y, ZC3HAV1, OAT, CSRP1, KIAA0040, DMPK, EGR3, LUM, COXFA4L2, ACTA2, MSMB, RAB5A, CCDC71L, COQ10B, NR4A3, PNRC1, NFKBIZ, MXRA8, GADD45A, GJA4, PLXDC1, SPEG, IFITM1, FADS3, DNAJB9, KCTD20, SERPINF1, IRF2BP2, S100A13, MFAP4, CYGB, PIM1, NDRG1, MORF4L2, ZBTB16, PDGFRB, MT1E, SYAP1, GNG11, HOPX, APOD, IL6R, CHSY1, HAPSTR1, IPO7, NR4A2, ST3GAL1, UBE2D3, ITPRIP, RAMP1, RERGL, ATG101, SVIL, LMNA, SNCG, SEPTIN11, NFE2L2, MMP2, VPS37B, GADD45B, IDI1, BCL7B, C12orf75, BCAS2, SORBS1, SQSTM1, CYCS, PTP4A3, ARID5B, SOD3, AXL, YWHAZ, WFDC1, NTRK2, EPAS1, TUBA1C, CLU, JUND, RCAN1, LDHA, DAB2, DNTTIP2, S100A10, KLF2, CDC42SE1, ADISSP, PCP4, RPS21, THBD, ANAPC16, AKAP1, GPRC5A, XBP1, MYC, PDK4, DYNLL2, FAM162B, ARL5B, ITGA8, UGCG, SBSPON, BHLHE40, IGFBP4, WSB1, VCAN, ARRDC3, ACTN1, RBP1, ADGRF5, NDRG2, ITGA1, SDF4, ZBTB38, OSMR, SAMD4A, MYO1B, ARIH1, SELENOK, THBS1, EIF4E, CLIP1, ZFYVE21, NFIB, TMEM38B, HOMER1, RARRES2, LRP1, RCAN2, CSNK1A1, GABARAPL1, PGAP1, LITAF, ESYT2, SLC3A2, PLEKHO1, EIF1AX, FBLN2, ARC, EDIL3, PNPLA8, KCNMB1, MAFB, UPP1, FIBIN, IRS2, ISYNA1, OPA3, MAP2K3, CCNL1, RGS16, ZNF503, PLPP3, CCDC3, MXI1, PTGIR, CSNK1D, IER3, KCNAB1, JMJD1C, AMD1, UBR1, TUBB2A, RANBP2, ETF1, BTG2, AGO2, ANKRD37, CREM, VASN, EIF4A3, PDLIM3, RSL24D1, TOB2, JOSD1, LTBP1, CCDC102B, VDAC1, TWSG1, REL, ODC1, SLC38A1, WDR1, SFPQ, HRH2, ISG15, MAP3K7CL, CHD1, MKNK2, C1QTNF1, SBDS, ZNF263, MSRB3, LBH, HEXIM1, EPSTI1, CASQ2, HSPB8, LPP, NOTCH3, PHLDA2, TCEAL9, HNRNPU, GPATCH4, TGM2, CNN1, RBM7, KDM6B, FILIP1
Column: 41598_2023_42858_MOESM2_ESM.xlsx-S1-gene_1
Caption: each cluster (logFC >= 0.5, min.pct = 0.3 and diff.pct >= 0.2) (Supplementary Table **S1**)  Supplementary Table S1

Genes (181): LRRC31, KIAA1210, BIRC5, NEK2, KIF20A, GJB5, DUOXA1, CXCL3, KIF18B, XIRP2, SFRP4, SMPX, KRT5, ENO3, FOLR1, DLK2, SCGB3A1, ESPL1, DUOX2, ASPM, NR4A1, TNS4, KRTAP20-4, DIRAS2, EGR3, AMH, MYH2, ITGBL1, CYP4F12, NCAPH, IQGAP3, ESM1, ATF3, CPNE6, SLC2A5, LTF, CTHRC1, OLFM4, PRAME, SERPINB3, TRIM54, FNDC1, UBE2C, FOSB, AOC1, MUC4, GGT6, CCK, CXCL1, SAA1, KRT23, LY6D, MYBL2, COL9A1, TG, HSD17B13, CD38, WNT3A, ANLN, MYOM3, CYP4B1, CXCL2, SAA2, HJURP, KLB, CPA6, SLC14A1, GTSE1, CHI3L2, MELK, PCP4L1, KRT15, CLCA2, TMEM40, NR4A2, RHCG, RRM2, LMOD2, SLC16A5, GREM1, UPK1A, CRIP3, DUOX1, TNNT1, CENPA, MMP11, LPL, ENPP3, ADAM2, SIK1, LAMB3, KRT13, CD177, CST2, NXPE4, WFDC2, COMP, NTF4, DNAH8, NPPC, TPX2, DDN, FAT2, SLC5A8, CENPF, THBS2, XIRP1, LIX1, KRT4, GPX2, TGM4, SLC18A2, SERPINB11, KIF4A, NCAPG, FGFBP1, CIMAP1C, SLC39A2, ERN2, CARTPT, STYXL2, CFD, ANKRD1, LCN2, CAVIN4, ANXA8, DEPDC1B, TOP2A, VSNL1, CHP2, FOXI1, CA14, CCL20, VTCN1, INHBA, SCGB1A1, SPIB, COL23A1, NOX4, KRT14, MSLN, GJB3, DLGAP5, PRDM8, CCNA2, NOS2, SERPINB4, SLCO1B3, NRG2, RFX6, CKAP2L, PBK, COL17A1, SACK1D, SUCNR1, CYP2W1, TRIM31, TP63, EXO1, STMN2, MSMB, CELSR3, S100A14, HOXD11, HMMR, FCGBP, TRIM29, CXCL5, PTGDS, AREG, CAPNS2, COL10A1, BNIPL, NR4A3, SHCBP1, ARHGAP40, MYL2, BUB1, CLCA4, PROM1, TRDN
Column: 41598_2023_42858_MOESM5_ESM.xlsx-Sheet1-gene
Caption: different groups with thresholds of |logFC > 1| and FDR < 0.05 (Supplementary Table **S4**)  Supplementary Table S4

Paper: PMC10511553
